Paper: PMC11760799
Source: Rummagene, which extracts columns of genes from supplementary tables. Genes are given as human symbols even where the study used another organism, and not in the table's order.

Column: media-4.xlsx-Intermediate_Macrophages-Unnamed_0; media-4.xlsx-Trm_Tem_Cytotoxic_T-Unnamed_0
Genes (26): BTLA CD40 CD70 CRYGC CSF3 EGF FASLG FLT3 GRN HGF IGF1 IL16 IL1A IL2 IL4 KIT LTA MIF NAMPT NPR2 PLAU SPP1 TNFSF10 TNFSF13B TNFSF14 VEGFA

Column: media-4.xlsx-TREM2_Macrophages-Unnamed_0
Genes (28): BTLA CD40 CRYGC CSF3 EGF FASLG FLT3 GRN HGF IGF1 IL10 IL1A IL4 IL6 KIT LIFR LTA MIF NAMPT NPR2 OSM PLAU SPP1 TNFSF10 TNFSF13B TNFSF14 TNFSF15 VEGFA

Column: media-4.xlsx-Temra_Tem_Cytotoxic_T-Unnamed_0
Genes (21): CD40 CD70 CRYGC CSF3 EGF FASLG FLT3 GRN IGF1 IL16 IL1A IL2 IL4 KIT LTA NPR2 SPP1 TNFSF10 TNFSF13B TNFSF14 VEGFA
